Gene lists read by software from the paper's tables and supplementary files (Rummagene). Names were converted to human gene symbols, whatever the organism studied; row order is not kept.

Genes (5): KRT1 KRT3 KRT4 KRT5 KRT7
Column: BJR-12-2046-3758.123.BJR-2022-0383.R1.nxml--Trial_no
Caption: grafts for anterior cruciate ligament (ACL) reconstruction, and one on grafts for meniscal transplantation (**Table II**)  Overview of eight clinical trials for the treatment of knee disorders using decellularized tissueK1K2K3K4K5K6K7K8

Paper: PMC10032226
